Paper: PMC12861628
Gene lists read by software from the paper's tables and supplementary files (Rummagene). Names were converted to human gene symbols, whatever the organism studied; row order is not kept.

Column: mmc1.docx-0-Nearest_gene
Genes (102): ABCG8, ABO, ACE, ACTN3, ADD1, ADRB1, ADRB2, AGT, AGTR1, AGTR2, AMPD1, APOA2, AR, BHMT, BMP2, BRDT, CAT, CBS, CCL2, CD36, CDKAL1, CFTR, COL1A1, COL5A1, COMT, CXCL8, CYP11B2, CYP19A1, CYP1A1, CYP1A2, CYP1B1, CYP2C9, CYP2D6, EDN1, ESR1, ESR2, FABP2, FADS2, FDPS, FGB, FSHR, FTO, GLYAT, GNB3, GPX1, GSTM2, GSTP1, HHEX, HIF1A, HLA-B, HLA-DRA, IGF2BP2, IL10, IL13, IL15RA, IL18, IL4, IL6, IL6R, INSR, JAZF1, KCNJ11, KCNQ1, LAMC1, LDLR, LEPR, LPAR1, LPL, LRP1, MC4R, MMP1, MMP12, MMP2, MTHFD1, MTHFR, MTR, MTRR, NAT2, NOS3, NQO1, OR2W3, PDE3A, PLAT, PLCH2, PLEKHA1, PPARG, PROC, SERPINC1, SERPINE1, SLC19A1, SLC22A3, SLCO1B1, SOX5, SULT1A1, TCF7L2, TERT, TEX15, TNF, UGT1A1, VDR, WFS1, XRCC1
